Gene lists read by software from the paper's tables and supplementary files (Rummagene). Names were converted to human gene symbols, whatever the organism studied; row order is not kept.

Genes (133): VNN1 LRIG1 GYPC PRTN3 FCGR3A EFHD1 ENOSF1 S100A12 STEAP4 CA1 HAO2 CYP2A13 HP HEPACAM GSTA2 HBG2 RPS6KB2 NCF1 HBB SNCA SNRPE ALOX5 NDUFA6 HRG GFM2 AHSP SMLR1 TIMM8B SERPINB6 ZMYND8 CDH13 HBD TAT BCO2 SPTB SDS C4A SPTA1 CDA CDHR2 KIF26A MT2A ALDH1A3 PF4 KIFC1 FABP3 PLIN2 FGL1 PON2 CALHM6 AIF1 HPGD MXRA7 HLA-DQB1 UGT1A1 XPNPEP2 C9 ARHGEF25 MBL2 CPLANE1 ALDH1B1 GSTT1 HLA-DRB1 SAA4 THBD APIP OSBPL2 INMT FCER1G ARHGAP9 CRP FAAH ALPL LRG1 NAIP RHD SRD5A2 TSPAN8 MAN1C1 CAMP PLIN1 CTSC PEPD AFMID PPBP PCK1 MT1E PSMF1 GSTM1 GTPBP6 GPX2 HLA-C PITRM1 GLA UGT2B17 APOA5 ACSM1 SCLT1 H1-4 ACSF3 CCDC39 MME DOCK9 HLA-B GZMA SAA2 NUCB2 NCAM1 ZNF648 FTL PLIN4 CYP3A5 GPT2 GSTM4 APOB GYPA HLA-DRB3 GSTZ1 HMOX1 FCN2 BPGM MPO AXL EPB42 GAA RHPN2 MMP9 PPP1R3G ORM1 HMGN4 SASH1 CDC23 GGACT
Column: 12014_2020_9310_MOESM3_ESM.xlsx-Up_list-Gene_name
Caption: the differentially expressed proteins were found to be located in cells and organelles (Fig. **3**)  Additional file 3: Table S3. GO terms level classify

Genes (225): CDA SCD LGALS3 HMGCS1 HPGD ISG15 SASH1 UGT2B17 CDH13 PEPD GSTM4 UCHL1 MME PTGR1 TAGLN3 HLA-C THBD KIFC1 TAT FDFT1 PLIN1 SPTB HMOX1 SNCA CYP2A13 MX2 TFRC BCO2 PPBP CAMP HLA-DRB3 CHDH KIF26A INMT HSD17B7 SMLR1 HLA-DQB1 GAA FTL AGXT2 EPB42 GGACT DHRS2 OAS1 CTSC LPA GLA HBG2 H1-4 AKR1B10 UGT2B10 ABCA8 EPHX2 PLIN2 LRIG1 CYP51A1 POLR3GL HBB SDS HP XPNPEP2 RPS6KB2 CDHR2 ALDH1B1 GSTA2 GFM2 PLA2G2A OSBPL2 DHODH PRODH ACSL4 MRGPRF ALPL FCER1G ACSF3 MMP9 HKDC1 GPX2 NDUFA6 TGFBI IFIT1 OAS3 HEPACAM USP2 DDAH1 GALM NCAM1 ALDH1A3 ENOSF1 MPO APOC1 CCDC39 RBP4 NAIP TPSAB1 TIMM8B GPT2 ELOVL2 AS3MT CNN1 NUCB2 CALHM6 COL6A6 PPP1R3G S100A10 HMGN4 CYP3A5 THRSP RHD UGT1A3 AXL AFMID TSPAN8 CYP4V2 EFHD1 ZNF648 APOA5 ALDOC ARHGAP9 SRD5A2 FCN2 SCLT1 DHCR7 PPP4R1 VNN1 NQO2 SPTA1 P2RX7 KYAT3 PRTN3 GCKR SAA4 CDC23 ANXA2 CADM3 MAP3K20 NCF1 DDX60 CLIC5 GSTT1 MXRA7 SAA2 FBXO2 RHPN2 CA1 PF4 TNC MBL2 APOA4 PON2 GTPBP6 VIL1 FCGR3A APOB PSMF1 PLIN4 CYP2A6 DNAJB9 HLA-DRB1 AIF1 HRG ZMYND8 FASN PELO GNMT CMPK2 NDUFB9 HAO2 MSMO1 GYPA GSTM1 ALOX5 C9 MT1E IFIT3 MAN1C1 AKR1C3 ACSM1 ETNPPL LRG1 DOCK9 CPLANE1 CPA3 FABP3 HLA-B AHSP SQLE ABCC2 PCK1 SNRPE PITRM1 CYP3A7 MVD GZMA HBD STEAP4 MT2A GYPC CRP FGL1 MDK CYP2C19 APIP UGT1A1 MX1 GLDC OAS2 GSTZ1 ORM1 DHRS4 ARHGEF25 PFN2 ACSS2 ALDH1A1 FAAH ARHGAP26 C4A BPGM PTTG1IP MFAP2 ECM1 PLEK2 SERPINB6 ACSM2A S100A12
Column: 12014_2020_9310_MOESM3_ESM.xlsx-Regulated_list-Gene_name
Caption: the differentially expressed proteins were found to be located in cells and organelles (Fig. **3**)  Additional file 3: Table S3. GO terms level classify

Genes (94): PLEK2 P2RX7 FBXO2 UGT2B10 NDUFB9 FASN CLIC5 DHRS4 MRGPRF CADM3 MX2 DNAJB9 DDAH1 NQO2 CYP3A7 EPHX2 THRSP GLDC CHDH ABCC2 MDK CYP4V2 SCD ETNPPL TFRC ISG15 TAGLN3 IFIT1 GALM HLA-C HKDC1 HMGCS1 HSD17B7 HLA-DRB1 PTTG1IP PRODH RBP4 CYP2A6 PFN2 TNC ALDH1A1 MAP3K20 AKR1C3 CMPK2 ACSS2 CYP2C19 TPSAB1 S100A10 GNMT OAS2 PTGR1 KYAT3 USP2 ELOVL2 POLR3GL AKR1B10 DHRS2 APOA4 TGFBI MFAP2 OAS3 CNN1 OAS1 CYP51A1 ARHGAP26 ACSM2A LPA AGXT2 FDFT1 CPA3 PELO UCHL1 MX1 PLA2G2A PPP4R1 ANXA2 MSMO1 MVD ALDOC UGT1A3 ABCA8 DDX60 GCKR APOC1 AS3MT COL6A6 IFIT3 DHODH VIL1 ACSL4 DHCR7 SQLE LGALS3 ECM1
Column: 12014_2020_9310_MOESM3_ESM.xlsx-Down_list-Gene_name
Caption: the differentially expressed proteins were found to be located in cells and organelles (Fig. **3**)  Additional file 3: Table S3. GO terms level classify

Genes (59): ARHGAP26 GPT2 ACSS2 RHPN2 DDAH1 MAP3K20 CALHM6 AIF1 PPP4R1 CCDC134 GSTT1 SCD HMGCS1 MMP9 NUCB2 OAS1 DNAJB9 MRGPRF MX1 MSMO1 USP2 FABP3 ISG15 GSTM1 ORM1 ACSL4 PLA2G2A TGFBI FDFT1 ARHGAP9 S100A10 PON2 IFIT1 APOC1 ZMYND8 ANXA2 CPLANE1 PF4 CADM3 CDHR2 ALOX5 HMGN4 CRP SASH1 GSTA2 HMOX1 GSTM4 CYP2A6 CDH13 LRG1 GCKR HLA-DRB1 AXL FBXO2 MPO LRIG1 HEPACAM HKDC1 ECM1
Column: 12014_2020_Article_9310.nxml--Gene_name
Caption: hepatic hemangioma patients who underwent hepatectomy prior to the Pringle maneuver (Control group) and **1**  List of significantly regulated proteins in ischemia/reperfusion group versus control group using LC–MS/MS approachOAS1HKDC1MRGPRFDNAJB9SCDARHGAP26MX1HMGCS1ISG15FDFT1GCKRCADM3IFIT1FBXO2HLA-DRB1ACSL4USP2ECM1ACSS2MSMO1CYP2A6PPP4R1PLA2G2AANXA2DDAH1MAP3K20S100A10APOC1TGFBICCDC134LRG1ALOX5MMP9MPOHMOX1AXLCDHR2ARHGAP9CDH13PF4AIF1IGLV3-9PON2ZMYND8GPT2ORM1C5orf42GSTA2FABP3NUCB2LRIG1CALHM6HMGN4HEPACAMGSTT1SASH1RHPN2CRPGSTM4GSTM1

Genes (236): PITRM1 DHRS2 HRG PCP4L1 ABCA8 MLF2 ACSM1 H1-4 ENOSF1 XPNPEP2 HEPACAM TGFBI FCER1G MFAP2 AKR1C3 HLA-B FDFT1 AIF1 DHODH TIMM8B HBB SCD ORM1 C9 SASH1 GFM2 AXL GAA FABP3 MRGPRF CDHR2 MVD GALM TPSAB1 APOC1 HSD17B7 SPTB MMP9 PCK1 CTSC CAMP RPS6KB2 ANXA2 PRTN3 CCDC170 POLR3GL CPA3 GCKR MAN1C1 MBL2 PFN2 ACSM2A NDUFA6 SDS GSTT1 SERPINB6 CYP2A6 CLIC5 THBD PTTG1IP SNCA PLIN4 CDC23 S100A12 OSBPL2 PON2 UGT1A1 HBD ACSF3 KIFC1 CYP2C19 NAIP GNMT HKDC1 CPLANE1 NQO2 ALPL PELO PSMF1 FCGR3A MT2A CYP3A7 FTL AKR1B10 RBP4 GTPBP6 NCAM1 GPT2 PPP1R3G FBXO2 ARHGAP26 CYP2A13 GGACT GPX2 CYP51A1 S100A10 GSTM4 HBG2 DNAJC12 VIL1 UGT2B10 OAS3 PEPD CALHM6 HMOX1 ARHGAP9 ACSL4 RHPN2 FASN RHD HMGN4 DNAJB9 STEAP4 TSPAN8 ALDH1B1 AFMID CCDC39 GYPC SAA2 OAS2 TTC39B PLIN1 UCHL1 ALOX5 MXRA7 LRG1 PF4 PLA2G2A CDH13 SNRPE MAP3K20 MDK CHDH PLIN2 LRIG1 HMGCS1 MSMO1 MME CNN1 ECHDC3 OAS1 ISG15 COL6A6 FGL1 ABCC2 FCN2 NCF1 AS3MT TAT LGALS3 SCLT1 GSTM1 GLA MT1E ARHGEF25 APOA5 FAM169A CRP CDA C4A DDX60 P2RX7 HAO2 MX1 DHRS4 EFHD1 BPGM ELOVL2 USP2 ALDH1A1 ALDH1A3 ACSS2 HLA-DRB1 PTGR1 NUCB2 DHCR7 IFIT1 SRD5A2 EPB42 CADM3 PLEK2 GZMA APOB APIP TNC PPP4R1 HLA-DRB3 ETNPPL KYAT3 ZMYND8 HP LRRC63 FAAH APOA4 VNN1 DDAH1 PSME3IP1 ALDOC UGT1A3 SAA4 BCO2 SPTA1 THRSP INMT TFRC KIF26A NDUFB9 GSTA2 AHSP HLA-DQB1 ECM1 HPGD CMPK2 CYP3A5 MX2 OLFML1 CCDC134 HLA-C AGXT2 SQLE GYPA ZNF648 GLDC TAGLN3 LPA CA1 CYP4V2 UGT2B17 PRODH DOCK9 GSTZ1 MPO EPHX2 IFIT3 PPBP SMLR1
Column: 12014_2020_9310_MOESM1_ESM.xlsx-SvsC-Gene_name
Caption: hepatic hemangioma patients who underwent hepatectomy prior to the Pringle maneuver (Control group) and **1**  Additional file 1: Table S1. The list of significantly regulated proteins

Paper: PMC7788958
